Gene lists read by software from the paper's tables and supplementary files (Rummagene). Names were converted to human gene symbols, whatever the organism studied; row order is not kept.

Genes (15): AP2M1, AUP1, BRCC3, BRIX1, CDK2AP1, EPPK1, GOLGA3, KEAP1, KNTC1, LAMP1, PLEC, SQSTM1, STIM1, THAP12, ZFAND1
Column: v1.xml-Table_5-Gene_Symbol

Paper: PMC7954469
